Paper: PMC4393642
Gene lists read by software from the paper's tables and supplementary files (Rummagene). Names were converted to human gene symbols, whatever the organism studied; row order is not kept.

Column: 13104_2015_Article_1085.nxml--Unnamed_0
Caption: intake in DHF group from day 3 to day 7 of the illness (Table **5**)  Comparison of the requirements of total and IV fluid intake between DF and DHF groupsDHF groupMeanD2D3D4D5D6D7D8D9D10
Genes (6): ACKR2 CENPX DIO2 DIO3 MAB21L3 UBA7
